Paper: PMC5564717
Source: Rummagene, which extracts columns of genes from supplementary tables. Genes are given as human symbols even where the study used another organism, and not in the table's order.

Column: oncotarget-08-48688-s004.xlsx-Tabelle1-T_vs_SL_signature
Caption: found between T and SL (2630 genes), followed by B vs SL (590 genes) (**Supplementary Table S3**)
Genes (2301): SUN1, USP39, PLVAP, IRF2BPL, MIF4GD, AP1S1, DDT, MAP2, C1orf50, UTP11, SCG5, CSE1L, FAM241B, TMEM258, CYB5D1, TSEN54, PRDX1, FAM114A2, SAT1, ACAP2, TAPT1, RFWD3, KIAA0232, IPCEF1, CCND1, SRSF6, ITIH1, ANO10, ANKS1A, MCM2, ZNF700, TOP6BL, PTS, MIDEAS, INO80B, HP, CDK4, PRIM1, NUSAP1, COPZ1, SAMD11, ITGB3BP, TM9SF1, SF3B6, WDR72, RFXANK, TCEA1, MRPS27, CSNK2A1, KIAA0408, NME1, SLC30A9, NDRG3, NR3C2, TPR, ZNF641, BTBD10, THADA, ATP6V1F, BMI1, POP4, PRUNE1, PIK3R2, RPL17, IGFBP1, CYP2C8, BUD31, IGF1, EIF2B1, SDCCAG8, PRPF6, EIF1, EOLA2, CCDC24, TMEM14B, COL7A1, MORC2, TXNDC11, RBMX2, RIOK2, FRG1, SLC35A2, JUND, REEP4, AKIP1, RPL27, RALGAPB, KIF5B, OSTF1, EPRS1, COPS6, CYP2E1, PPAT, RFC2, TRRAP, HBA2, ATOH8, METAP1, MDP1, AKR1C4, EXOSC2, RPS16, DAXX, LAS1L, APBA3, PTPRG, NABP2, GEMIN5, RPL8, NMB, ACP2, HIRA, UBA3, POLR1D, FERMT2, SLC25A20, ITIH4, INPP5B, TFCP2, UBXN6, DPP3, PLCG2, AKR1D1, KLF11, SRP72, CUL2, H4C12, DBH, STAB1, LSM4, COPG2, ZNF319, CNKSR3, DCPH1, BCL7B, MCRS1, CD79B, PANX1, KHDRBS1, ADGRG6, ELOC, CD163, STAM2, JUN, CEPT1, ORM2, PPIA, ZNF322, FOXD2, PLGLB2, LDB2, PTTG1, SMARCA4, ZSCAN21, SIK3, FN3KRP, MYPOP, CSNK1A1, TMEM131L, PLAAT3, CCDC124, TXNDC15, GGCX, WRAP53, GNPAT, KLHL21, FAF1, F7, TRIM27, SUV39H2, SRD5A1, MYO7A, ATRIP, GALK2, SLC68A1, SEMA4F, CP, DCTN2, CHST7, RBM4B, AK3, ARPC5, ZNF34, SNAPIN, TGM3, CAP2, SOX13, ZSCAN2, LBX2, PNO1, TAF5, IQCC, MPZL1, RPL26L1, ASF1B, ABCC4, UBALD1, DENND10, SLC39A1, TCEANC2, BABAM2, TSEN2, TMEM79, CDC42EP4, GSDMB, FAM91A1, CUEDC2, CYP4A11, MAP1S, POP5, DUS4L, GIMAP5, FBLN7, NAV2, ANKRA2, VAMP7, IRAK2, DEGS1, KPNA2, PRC1, RPL24, LTAP1, JPT1, ARPC1A, UCK2, DPY19L4, PLPP3, TMEM101, FSAF1, GPBAR1, UGDH, MBTD1, MLF2, CUTA, TTC5, PRG4, PCYOX1, SNTB1, ZC3H10, SIK1, HARS2, ID2, SPINT2, AHSA1, AKR1B10, DEDD, INTS14, LRRC41, CKS1B, SAP30L, SLC71A2, NEDD8, APOA1, LMNTD2, NDEL1, GIMAP8, VPS16, CYP4F2, TGFBR3, PYGB, SLC26A6, SERPINF2, KPNA4, TMEM38B, FAM120AOS, NDUFV3, HDAC11, AXL, BCKDHB, SPC24, TMEM86B, BYSL, SNRPB2, PSMD2, LCMT1, LIX1L, PLA2G15, HPS3, CADM4, SLC35F6, PSMB3, ADIPOR1, HCFC1, SPIRE1, DCN, SF3B4, CHRD, ARPC3, RPL19, KMO, SYAP1, NAE1, HSPB8, ACTL6A, SHQ1, SCIMP, ARHGAP15, NUP42, SMARCC1, TNS3, ECD, CD82, GRN, TPMT, CCDC167, FAM20B, PUS7, FAF2, UCN, TRIM4, WDR70, SH3YL1, SAC3D1, ARHGAP12, INTS6, BUB3, NUTM2A, WRAP73, DCPS, TBX3, MAT1A, PIP4P1, MITD1, CENPN, MT1G, CNIH4, H3-3A, KTI12, CCDC97, CD58, PAXIP1, MACROD1, DCAF7, LDLR, LYPLAL1, GTPBP4, CRLS1, UPRT, CMC1, VOPP1, HYLS1, IRAK1, EMG1, RAB22A, GUK1, TMEM9, SLC52A2, UBTD2, NUCLEOLIN, CCDC174, MRPL24, SMG8, RNF141, TMEM14C, MRPS21, ZDHHC11, CHCHD3, NUTF2, HNF4A, ADORA3, STIP1, GPHRA, GBA3, POLR2D, INTS1, PSME3, TOR1AIP2, CLRN3, NCKAP1, GPBP1, GIMAP4, E4F1, SPINT3, FAM86B1, HSF2, GLDC, FOXRED2, C8orf48, CALM3, LYRM4, RHOC, EGR2, ALDH1A1, SLC35B1, HNRNPUL1, FASN, ANPEP, PRMT3, PPIAL4A, TDO2, GCH1, CDH1, MTERF3, GLMP, FTL, MED25, MVB12A, H4C14, COPE, TTL, MRPL3, CCZ1B, BNIP1, URB2, RPS8, PPP2R3B, CDA, FOLR2, SLC38A6, TOM1L1, VMA12, VPS54, FAAH2, GCHFR, ADAM15, RRS1, SMOX, SNRPD1, DYNC1I2, TAF9B, GRIPAP1, CACFD1, LAMTOR2, MRPL18, KDELR2, SNAP47, CYP2J2, RBM18, CBX4, BOP1, C9orf85, SPCS1, TMEM185B, UTP6, GSE1, FES, DDX54, ZNHIT2, AGPS, PXDC1, ECHDC2, UBQLN4, HSD17B14, STX6, TBC1D10A, EIF3C, RFESD, ZMAT2, PPFIBP1, ZNF341, RND3, HIP1, CENPB, HNRNPAB, TRIM24, FIRRM, DNM1L, FCGR3A, F2, MFAP3, SERTAD1, ARPP19, PON3, HMGN1, SLC22A1, NMRK1, EFTUD2, POLR3F, ASGR2, AGXT2, ERAL1, EGR1, IK, NHSL3, NVL, CTSO, SLC25A14, RXRA, CD14, TBCE, PHLDB2, RAB5IF, PLIN4, NONO, LAGE3, PCK1, DIPK1B, PDCL3, TINF2, CCT2, LPGAT1, PAAF1, AMMECR1, SETD2, NANS, KHSRP, TMEM167B, NR1H3, FAM13A, CCT3, GFRA2, PHF5A, ASXL2, HSCB, CREB3L2, POLR1H, HSPE1, PLXNB1, MRPS17, UBIAD1, NHP2, GABARAPL1, U2AF2, B4GALT7, RNPEP, ZNF444, PLG, RAMP3, HSPA14, PTK2, MRPL49, NIPAL1, FAU, ZNF7, ABITRAM, XYLT2, SMC2, TKT, GPT2, SLC9A8, UGT1A4, ADGRA3, UBE2H, BRD7, RIMOC1, SHROOM4, ADSS2, FOXO1, DNAJC8, GTPBP3, CAPNS1, JMJD4, CFB, GNL3, TMEM268, DDX1, BICRA, SATB2, PTMS, IL10RA, SLC61A1, DHRS1, FBXL20, BLOC1S4, MS4A6A, MT2A, ALG13, PPP1R16A, PGK1, NAIF1, NSUN5, TOR1AIP1, RAD51AP1, CERT1, SLC25A37, ORM1, MRPL22, KIFAP3, CATSPERQ, SDCBP, NAGPA, RGS5, IGFBP3, UBE2M, ZMPSTE24, RRP15, TMEM183A, ZER1, H2AX, C8orf76, UBD, HDAC6, POLA2, TNS1, KHDC4, ARHGEF12, C8B, PRNP, CBLL1, EFR3A, EPDR1, TENT5A, ZC2HC1C, INTS10, LLGL2, NOL11, RBBP5, C5, HNRNPC, CFL1, NSUN6, RUVBL2, RNF213, GOT2, HAO2, HINT1, GINS2, AIMP2, MYCBP2, APOF, GPS1, MCCC1, EEF1A2, SMIM15, ZNF777, TSNAX, MRS2, LY86, PTCD1, ANGPTL3, SLC3A2, RO60, LAMB2, LARP4, IRF8, C9orf40, PRMT5, METTL21A, RPH3AL, WDR12, SLC22A5, PTPMT1, NBAS, ZMYND19, ASGR1, COX8A, KDM8, ZNF622, NRDC, TAF4, GOLT1B, ZNF512B, MTCH1, ANGPTL6, ZBTB9, RAD51C, FAH, ZCCHC24, SRPX, SASS6, HSPA4, RADX, GPATCH2, DOP1A, NUP107, LSM14A, FGA, LEMD2, BRAT1, SPP1, IVD, SNX17, DPM3, LARS1, CPD, LECT2, SAE1, FASTKD2, RAN, SNRNP27, VAMP2, PSMA6, SHBG, DNASE1L3, SESTD1, PSMB2, ERCC5, ANGEL2, TPGS2, ATP6V1D, AKR1B15, FAHD2B, ZNF217, UPF3B, BCL2L12, ARV1, RCL1, B4GALT3, S100A10, MON1A, RPN1, AHSG, JADE3, METTL3, ATP6V1H, DAP3, SUPT4H1, RBIS, RPLP1, TMEM47, FKBP11, GOT1, HMOX1, NUP62, ADRM1, DDB1, SFXN5, LPIN2, DRG1, EXOSC4, MPRIP, SLC31A1, UBE2O, TMEM237, DNAJB11, CYP39A1, PHF14, MED24, NAAA, NDUFA1, HMGN4, PHKA2, PTGES2, SRP14, SSTR2, PMF1, CASK, TUBG1, ZDHHC9, DNMT1, EIF2B4, PRRG2, ENO1, TOMM40, CYB561D2, MTX3, ADGRL2, POLR1C, TTC33, ATPSCKMT, MTREX, RTL10, STARD5, FCGRT, FCN3, OXLD1, NEK6, PMPCA, DUSP12, ATL2, PRKAG2, FYN, NR2C2AP, NKIRAS2, SLC39A11, RPL38, GCGR, KLHDC10, GABPB2, UBQLN1, FTCD, RHBDD1, PRKAR2A, PRKRIP1, COA7, MED29, ZNF260, FAM149A, GLT1D1, PPHLN1, SLC44A2, KLHDC3, YIPF3, SAP18, RPS2, RDH5, MTHFD2L, PIGM, AFF4, LAMC1, CLDN15, ZBTB48, CIART, AVL9, BRPF3, PDCD2L, IRX3, UBR3, STAT4, PCBP1, TXNRD1, MED10, ZNF140, MAP4K3, PRKAB1, MTNAP1, TIMELESS, MRPL43, TMUB2, ADGRG7, BAG2, MPC2, HMGB1, ABHD6, MYO1B, ADAMTSL2, TIRAP, DNAJB6, SRPK2, DDX46, BNIP2, PCGF1, HNRNPK, YEATS2, MID1IP1, RASSF4, PLSCR4, ZNF69, NUP205, AFM, DDX41, COL8A2, WDCP, TEX10, FNDC4, BOLA2, SAMM50, MINDY1, COPB2, COP1, SKIC3, PPDPF, NUFIP2, TAF1B, RPAIN, P3H2, LILRB5, ARSA, IFTAP, C1QC, TUBA1B, SLC25A40, PAGR1, CAMSAP1, SLC39A14, TOMM34, SETBP1, FOSB, C6orf89, RPL18A, QSOX2, NUDCD2, SLC38A2, PPP1R11, BRK1, CWC27, AIDA, CNNM3, PIGT, SLC27A5, AP1M1, ADCK5, DPH5, COX6B1, CCDC127, RUFY1, IL17RA, FTH1, BET1, CREBZF, CANT1, UPB1, GRHPR, SERPINA4, NDUFA2, HSPA9, FAM199X, PPIL1, USP3, HPS6, SPRYD4, ALKBH4, GLRX2, TBCC, NOPCHAP1, NME1-NME2, KLF6, DEK, PTPN4, PXMP4, PEBP1, KLHL12, SEC16A, CLCN7, BRF2, FLYWCH2, GMFB, LSM2, PPP1CB, RAB3GAP2, RPS14, SLC25A3, ACE2, GMPS, NTN4, TBC1D7, EIF5B, LMBR1, TBC1D31, ASAP3, FGB, NPR2, HS1BP3, NIF3L1, XRCC3, RPP21, STARD7, SYPL1, EIF3B, ETFRF1, RAB33B, POGK, PPP1CC, ZNF318, OGG1, AP3S1, U2SURP, CFP, CCN1, UQCC4, GMNN, ZNF219, ABAT, GATD3, TMEM115, EPHX2, COPA, PCDHGB3, H1-0, SLC16A12, EFNA4, CCDC25, SPRYD3, TTC27, NOL7, UEVLD, PDE12, PPP1R15A, RPL29, DTD1, TRIP13, THEM6, RB1CC1, NT5DC1, SOWAHA, PSME2, MST1, IGFALS, CALU, TSEN15, NPM3, FLAD1, EIF3H, FKBP4, SLC39A5, TMEM160, LIPG, GPD1, ARL5B, AP2B1, SLC38A4, UGT2B4, EPN2, NR1H4, DDIAS, CXCL14, DBT, PEDS1-UBE2V1, DARS1, MRPL57, ONECUT2, TRAM2, PSMB5, HLTF, MS4A7, UROC1, FRS3, ZNF18, DNAJC27, NUP153, ENSA, FIBP, INTS2, SCNM1, INTS7, MYD88, AATF, UBE3C, SNX13, SLC43A1, LAPTM4B, PHPT1, ACOT8, FAM50A, PRXL2B, PLOD3, ATP6AP1, CAMK2G, FASTKD3, NR1I2, RPL10A, MED27, GPR180, OGDHL, PRICKLE4, APPBP2, ETFDH, ABCA1, NCBP2, TIMM21, CYP4F12, TMEM147, WDR55, CCDC77, EIF6, STEAP1, GTF2IRD1, PRCC, PBRM1, CSRNP1, ABCA8, HTT, LILRA5, CSRP1, ASS1, ABLIM3, OTUD6B, NBPF14, MRPS34, EXOSC10, COG1, UTP18, DYNLRB1, CYB561A3, METTL23, C1orf216, MGME1, DR1, AZIN1, MT1A, PSMB7, SEC61G, DUT, TMEM98, OSGIN1, TBL1XR1, KCNA6, GOLPH3L, ENOPH1, ACSM3, SEC13, METTL25B, SRSF5, TTF2, ZCCHC17, TJAP1, ANXA2, ISOC2, LCAT, MR1, POLE3, CCDC86, ATP6V1A, MID2, BHMT, SPNS1, SLC25A43, THAP11, PDCD6, PCSK4, PLRG1, PRKDC, ALDOB, CLP1, PEX14, HDAC8, DDX10, RRAGD, DUSP28, TMEM69, HAL, BRCA1, COMMD2, TOMM20, RPL15, NCOA6, HTRA2, AGL, INMT, PDE6D, MAPKAPK5, SESN1, SOCS2, PRKCSH, ATAD2, LARP1B, MRPS23, MRPS7, LGALSL, VARS1, SDE2, ZNF207, AXIN2, EPAS1, GEMIN6, RP9, ADRA1B, ACAD11, HMGCL, PPFIBP2, ACOT12, SEC62, XPR1, BEX3, CYTH2, UBR5, BPNT2, RBM17, RARS1, EIPR1, SNRPG, POLR1E, HABP2, SCAMP3, XRCC1, PHYKPL, ADRA2B, TIMM29, MGST3, XPO5, TFB2M, SERPINA5, ESR1, SUMO3, PSMD1, AVPI1, MT1M, PLPP1, GRPEL2, RNF103, GLRX3, ZNF672, PEA15, CKAP2, STYXL1, CCDC121, NOCT, AHCTF1, NOP2, FAM53C, ZBTB7A, TCP1, TRIP4, PSMA4, JTB, TTC1, PITPNC1, TSPAN9, FAHD2A, CA4, SF3A3, ZMAT5, PTRH1, MRPS30, SPTBN2, HM13, BBS10, UFSP1, ANKIB1, KLHL28, HAX1, PPP1R35, C17orf58, RECK, ATF6, POC5, CETN2, DNAJC14, CCT6A, PRRC1, DUSP19, ANK3, RPS10, HSD17B2, JAGN1, AGBL5, APOH, HOGA1, TPRKB, DYNLL1, TTC13, SMYD3, SLU7, RMI1, METTL1, CCDC107, CDK5, TP53BP2, GM2A, TAF12, TARBP1, TAF9, WDR83, COA6, RBP4, VIRMA, QTRT2, MED19, ZC3H3, HIGD2A, MPLKIP, CDC50A, SLC39A6, MED20, SIRT5, MRPL50, EEF2KMT, FEN1, KDM5B, RPRD1A, UTP14A, RBP5, TMED6, USP30, VDAC3, CASC3, ZNF30, ACSM5, GLOD5, EPB41L4B, RUSF1, UBL5, RHOB, COMMD3, SIDT2, VPS29, TMCO1, IPO9, LASP1, GSPT1, GNS, YEATS4, SEZ6L2, CTNNA1, DSCC1, DHRS4, AGTR1, ASPSCR1, FBP1, SMPD1, NENF, MPC1, SLC9D1, SMAD5, MBD4, ARL2BP, NELFCD, NDUFA3, DSG1, IARS2, NDUFS8, PSMC6, HMGCS2, PHF20L1, PEX11G, CD46, ALPL, NRBF2, CYP2C18, WDR53, PIGU, SLC30A5, NNMT, KLKB1, EZH1, GBA1, ANAPC1, NMNAT3, KLRB1, MAPK9, OLFML2A, RPS11, DKC1, TALDO1, NCAN, TOX3, UBE2T, B4GALT1, C1orf35, ARK2C, MT1X, PTGES3, PROX1, C1orf162, ZNF250, PPP2CA, SPSB2, MAP2K4, PXYLP1, MARCO, DAPK1, COA8, LRRC8D, RPS7, GATAD1, HNRNPLL, FITM1, ARL8B, SORBS2, HAO1, PAK1IP1, SCNN1A, GART, KREMEN2, RDH16, TMEM45A, PIP4K2B, RPRD2, PSMC3, ITGB1BP1, IDE, PLIN2, BCAP31, TMEM256, C8A, EXOSC5, ZKSCAN4, CFD, POC1A, RNASEH2A, HPX, ZNF746, DDX49, SLC9A9, DUSP6, CCL14, AIRIM, PIN1, XPO1, SDSL, GNL2, RNF220, GTF3C3, RFC1, NCKIPSD, ADH4, HNRNPA3, TEK, LBR, FADD, ANKRD29, NCAPD2, POLR2J2, CYREN, CA2, GAR1, CYB5R1, SLC25A47, C6, SUV39H1, SCAND1, POLR1F, MTPN, CPEB3, RBBP4, SLC4A1AP, ZNF549, TTC19, ACSL3, KIAA1671, PDSS1, ARIH1, PIPOX, PSMD4, CHIC2, HOOK1, GADD45B, GNPNAT1, MRPS10, IER2, TRIM32, LMOD3, ADPRS, UBFD1, MESP1, KRTCAP2, ECHS1, HNRNPA2B1, YWHAQ, TRIM13, PEX19, DYNC1H1, RBM45, NAA10, RAC1, CPOX, MCM4, CCDC90B, ZNF860, IFT25, COX7A1, XPA, MELK, PQBP1, TFRC, RNF187, NAT9, SLCO2B1, CLN3, LYSMD1, ZBTB22, VPS72, NOMO1, PSMG3, PPP1R3F, STAG1, KPNB1, KATNB1, ACADS, GADD45G, EPB41L4A, SUMO2, ZBTB45, PUS1, ID1, PHYH, PANX2, MAFF, UTP23, COG5, SLC33A1, ACADVL, BUD23, CSNK1D, DCAF13, DET1, SLC39A3, SPP2, UGP2, BANF1, RRBP1, CARHSP1, ZFPL1, ADAP2, NUP133, ALG1, WDSUB1, CHM, CCT7, POLR2G, PEX11A, AMT, GNA12, MTX1, ATP2A2, CPS1, AFG2B, ELP4, SUCLG2, SORL1, FASTK, PRRG4, ST6GALNAC6, PSMC4, E2F2, ZNF696, RIOX1, GCKR, HSPB1, MORF4L2, TFG, RAB29, STXBP6, BRD3OS, ALG8, TSPAN7, LMNA, DENND5A, NUP37, DUSP2, PSMD11, ALDH6A1, EVI5L, ERBB3, YME1L1, R3HDM1, EXOC3L4, C1orf74, DHX15, SEC23B, EXOSC3, MAN2B2, GPR156, PPM1G, ASPM, CCNA2, C9, PRRC2C, CDK7, NDUFA11, CAMLG, PRKAG1, ABHD14B, HES6, CDC23, PWP1, SRD5A2, EIF4A3, ARRB1, ZNF280C, PSMD10, MCM3, CERS2, ALG3, NSF, NDUFV2, TUT7, IFNAR1, SLC35A1, SPATS2, KRT10, ATP6V0E1, STXBP3, TMEM64, KNTC1, PIK3R1, MRPL33, EIF3E, ZFYVE26, JDP2, ERLIN1, ADNP, MYO18A, H2AC19, ZNF577, MT1H, PARP2, EXOSC1, NUP160, GPN2, UBE3A, MYG1, IRF2BP2, CREBL2, SIRT7, MDH2, MCM6, SAP30, ZC3HC1, CBR1, TUBB, MID1, NIFK, PRSS8, ARG1, NELFE, NEU1, NAGLU, INTS4, RMI2, TBCA, BOD1, LGTN, NCOR1, THOC7, CYP26A1, YAE1, ATP8B4, TTC38, COX14, METTL13, PROS1, EIF2AK4, DESI2, PIK3CB, DPH2, CDIN1, PIERCE1, UNC50, ZNF668, APBB1IP, DUSP23, CBR4, TMEM179B, TMEM134, GPAA1, ATP5MF, MT1F, FXYD1, STK40, ZEB2, DNALI1, UCHL5, ADISSP, ATL3, RHOA, TTC4, TESK1, PDCD5, SAP130, ATIC, SDHC, HEXB, UBE2Q1, TSC22D4, PSMC2, ZFAND3, SWT1, SPRTN, PRCP, EXO5, MED8, CRTAP, TK2, RTCA, PROZ, LRRC42, KLB, MAGOH, KCNJ10, TBC1D15, CHTOP, COG2, CUL4B, C1orf53, BOLA1, ADNP2, DGLUCY, CXCL2, GNB1L, THUMPD3, TNFSF15, ELOVL5, DMTN, IKBKG, TCIM, FGG, RBM34, MEX3D, ABCA9, PARVB, SESN2, CYP1A2, CETP, RAB26, ILF2, MLST8, TCHP, XDH, GPAT4, PPP1R14B, PLIN5, C7, SETMAR, ACBD6, HEATR1, TUBA1A, ZFP36, SNRK, CHD7, NAB2, TYW3, CDC50B, AMACR, ZDHHC5, AGK, TRIM56, CCS, ATP6V0E2, RPS20, LRG1, ITGA9, CHD1L, ABCG5, PRKCA, ZNF624, ZNF3, SYNCRIP, TUFT1, LY6E, DNAJC25, MASP1, PSMA1, AARS2, PLEKHA3, MRPL13, NAPB, RSBN1L, HMBOX1, VPS33B, SPAG7, SLC6A16, C7orf25, KDSR, SH3BP4, STARD3NL, GTF3C2, ZW10, ACO1, GNL1, ANTXR2, RPL30, RPS21, FUCA1, GLA, SERPIND1, FTSJ3, SRP9, TBL2, DDX39A, UFC1, ADH5, KIF20B, TIGD5, PUF60, POLD1, CTNNAL1, LRRC14, KCTD14, DUSP1, SERPINA10, TMEM248, MBTPS1, TULP4, CPSF4, SLC25A39, DPYS, TMPRSS2, LYSMD4, SORT1, TUBE1, THOC6, FAM193B, ADCK2, C8orf33, SRPK1, NECAB3, AKR1C3, STAM, TATDN3, RBM12, COMMD5, MMAA, COX6C, TDRD1, AURKA, ENY2, PRICKLE2, C1RL, TMEM209, GYPC, ACP1, MRPL10, KRT24, RUVBL1, CNOT8, ALKBH6, UNK, ZNF557, RABEPK, RPP40, MAP10, C1S, CRY2, DDA1, SAFB, IFRD2, MORN2, PLEKHA4, CDC123, PPP1CA, ADAT1, EIF2B2, CYSTM1, B3GAT1, DUS3L, FHIP1B, ABHD4, HBA1, TMEM26, DNTTIP1, TUBA1C, RHNO1, HUWE1, GLYCTK, DGCR8, NOTUM, STRBP, RRP36, SQSTM1, TRMT112, DMAC1, TRMO, CEP41, CKS2, SKA2, CCDC51, TLK2, MACROH2A1, TXN, ABCF1, OCRL, NDC1, SRRM2, MLEC, TAF10, C5orf22, CCDC198, PSENEN, CPNE3, CCT4, ZNF684, DHX36, HGS, HDHD2, RAB15, HBB, SLC19A3, HNRNPM, QDPR, STT3B, H2BC12, CALM2, HMGA1, HYAL1, PPP1R2, MYO9A, CHCHD2, ACACB, CCDC7, C18orf21, ACAT1, PLGLB1, KISS1, OSGEPL1, RAB17, TTC9C, MRPS12, GCDH, ROBO4, RBBP7, A2M, FYB2, CNOT9, EIF2AK1, SERPINA11, VPS35, COPS5, CCNQ, YRDC, ACBD4, DDB2, CHMP2A, STAMBPL1, SH3GL1, GGPS1, CEP85, RPS5, BCS1L, RAB4A, DGCR6L, F9, NGDN, RABGGTB, ATG2A, TMED9, VCF2, RAP2A, IFT70A, DHODH, TACC1, VSTM4, KBTBD11, ATRAID, GPT, SHFL, MAD2L2, MRPL9, UQCR11, DSTYK, PTRH2, GHR, ECM1, NCR3LG1, DDHD2, POLR2B, TK1, PLD1, TRANK1, LYSET, GPATCH4, RNASEL, RFX5, CNOT10, NHERF1, CYC1, CCDC3, DPY30, CSTB, DCUN1D3, PINK1, CARD19, PCMT1, PIGF, ASAP2, RAB11FIP2, DNAJC13, TRIB1, TMEM14A, OAF, VPS11, ZCCHC9, PABPC1, SMIM14, PNPLA7, HSP90AB1, LONP2, ZHX2, IDO2, ENPP1, LYVE1, NDRG2, SKAP1, FHL1, DDOST, COMMD10, PGLYRP2, TATDN1, SCPEP1, PSMG1, LTBP4, NAXE, NAT2, EED, LYZ, TCFL5, STT3A, RCC1L, DAD1, ATP2C1, F11, RFC4, SENP5, SDS, LAMTOR1, CUL1, EIF4H, CCNL1, ADAP1, DARS2, CNPY2, TMA7, MAPKAP1, INPP5K, IL18R1, MSTO1, ACAA1, NFIL3, MANBAL, ZFR2, SNAPC2, RWDD2A, TCF7L2, MTA3, SHPK, SLC25A18, ANXA10, NPRL2, AZGP1, GTF2H3, CLDN5, PIGC, DHRS2, LYRM1, PMVK, VAMP4, PSMB4, ZFP36L1, RPS6KC1, CYGB, MRPL45, SMC3, IGFBP4, ID3, CYRIB, SLC30A10, CX3CR1, USP14, CSTF2, SNRPC, CYP2C9, TBC1D2B, MZT1, SYNJ2BP, NME2, BCAP29, BTG3, MLX, HOOK2, KNSTRN, RAB3IL1, ALMS1, OXER1, STIL, MEGF8, NSUN4, POLR3C, RHEB, ADM2, MFAP1, IMMP2L, MED22, FOS, NCK1, UQCRH, SPRY2, NSMCE2, DNAJC9, CCDC125, APH1A, FBXO45, SNX27, VAV2, SMARCAL1, PYCR3, CMSS1, CTSA, KDM3B, HABP4, IDNK, NPR1, APOA5, PDSS2, AGXT, TMEM117, UQCC2, PDE7B, AP3B1, COLEC11, NBPF20, OSER1, TDRD3, RRP1B, CAPRIN1, FAT1, POLQ, TGDS, PRMT7, FAM114A1, NPC1, NPLOC4, AMDHD1, TAX1BP1, PCDH18, SSNA1, UBAP2, DNAAF10, WASHC5, SLBP, NDUFAF2, MGMT, DHX37, CPSF3, APEX2, NAT10, MLH1, CCDC34, ITCH, RAB10, NRAS, PPOX, NOLC1, RETREG1, NCSTN, AKR7L, RELA, GLYATL1, PSMD3, DDX56, SERF2, EID2, MUC2, ZFR, SCRIB, MEA1, HSDL1, CDCA5, CALM1, VPS45, BECN1, TAF2, NARS1, SLC27A2, ZSWIM8, MMS19, UBXN2B, DYNLT2B, SAA4, ACAA2, PCF11, PLCL2, SARAF, ALYREF, LRRC28, HEATR6, PFAS, BBLN, STAT2, SEC22C, PDIA6, PRXL2C, URM1, TACC2, PTPN3, ALDH18A1, CXCL12, SEC11A, CPQ, TSLIG2, RNF44, GSTA4, SERPING1, LIFR, ZNF585A, TLCD1, HGFAC, CYP2R1, NAXD, SEH1L, APEX1, SHARPIN, VIPR1, LRRC75B, RNF115, RBM4, PIR, SSR2, GFOD1, LAMTOR5, YWHAG, MLLT3, MT1E, CLTRN, RAMP1, UBL4A, PIP4K2C, LNX2, SAT2, APMAP, METTL5, CORO1B, CAB39, GNG10, SLC50A1, C3orf38, FANCG, POLA1, KHDRBS3, CDC14C, MIEN1, HNRNPR, NTMT1, SRFBP1, ACSL1, ALDH8A1, IMPDH2, CCT8, EGLN1, TRAPPC13, CENPW, FAM131A, H2AZ1, SEC14L4, TOMM6, AGPAT2, ETS2, PFDN6, OXA1L, LRRC57, SRXN1, CHMP6, ZSCAN32, SNRPA, VPS28, ZG16, VCP, BRIX1, C11orf24, BSDC1, CD4, C14orf93, ZNF142, ASPG, HAMP, SQLE, NDUFA8, RNF4, PAIP2, GRK5, TIPRL, MYH10, CS, MED7, MPV17, APIP, CCNF, TMEM204, MANF, FCGR2B, SIX5, MUTYH, SSBP1, EMD, ENG, CLN5, POLR2H, PC, ATP6V0A1, CBS, BRSK1, RPUSD1, CTTN, ZGPAT, PPARGC1A, SNRPB, SND1, TTPAL, JUNB, THOC3, DOLK, TMEM8B, MYO10, ACBD3, LRP11, CHPF2, MKRN2, EIF3M, GLOD4, SF3A2, UTP15, YIF1B, PSD4, CLYBL, ST3GAL6, DPF2, FBLN5, ERRFI1, GAPDH, DSN1, GORASP2, ELOB, SLC37A4, MPDU1, NICOL1, RPA3, ZNF282, EMC4, PSMD14, VPS25, TUBB4B, TMEM167A, ARF1, LDHD, CIAPIN1, LANCL1, MAP2K1, CDHR2, APOB, RPL6, HINFP, PRKAA1, SPG21, SPINK1, SMG5, INTS8, RAB5A, MAGT1, ALDH2, RIC8A, CYP4V2, TMEM17, HTATIP2, FXYD6, DTX1, NEK2, ZBTB35, BGN, NINJ2, NOA1, TRAM1, ZSWIM1
